Source: Rummagene, which extracts columns of genes from supplementary tables. Genes are given as human symbols even where the study used another organism, and not in the table's order.

Genes (11): IFNGR1 IFNGR2 IL1R1 IL1R2 IL1RAP INS MAFA NKX6-1 PDX1 TNFRSF1A TNFRSF1B
Column: DataSheet_1.docx-0-Gene_ID; DataSheet_1.docx-0-Gene_name
Caption: of cells after 7 days of cytokine exposure indicative of extensive cell death ( **Supplementary Figure S1**)  Click here for additional data file

Paper: PMC10126300
